Gene lists read by software from the paper's tables and supplementary files (Rummagene). Names were converted to human gene symbols, whatever the organism studied; row order is not kept.

Genes (815): ABL1, ACAD9, ACTB, ACVR1B, ACVR1C, ACVR2A, AFDN, AGK, AHR, AKT1, AKT2, AKT3, ALAS1, ALDH3A2, ALDOC, ALK, ALKBH2, ALKBH3, AMER1, AMH, AMMECR1L, ANGPT1, APC, APH1B, AR, ARID1A, ARID1B, ARID2, ARMH3, ARNT2, ASXL1, ATM, ATR, ATRX, AXIN1, AXIN2, B2M, BAD, BAIAP3, BAMBI, BAP1, BAX, BCL2, BCL2A1, BCL2L1, BCOR, BDNF, BHLHE40, BHLHE41, BID, BIRC3, BIRC7, BMAL1, BMAL2, BMP2, BMP4, BMP5, BMP6, BMP7, BMP8A, BMPR1B, BNIP3, BRAF, BRCA1, BRCA2, BRIP1, BTRC, CACNA1C, CACNA1D, CACNA1E, CACNA1G, CACNA1H, CACNA2D1, CACNA2D2, CACNA2D3, CACNA2D4, CACNB2, CACNB3, CACNB4, CACNG1, CACNG4, CACNG6, CALML3, CALML5, CALML6, CAMK2B, CAPN2, CARD11, CASP10, CASP12, CASP3, CASP7, CASP8, CASP9, CBL, CBLC, CC2D1B, CCNA1, CCNA2, CCNB1, CCNB3, CCND1, CCND2, CCND3, CCNE1, CCNE2, CCNO, CCR7, CD14, CD19, CD40, CDC14A, CDC14B, CDC25A, CDC25B, CDC25C, CDC6, CDC7, CDH1, CDK2, CDK4, CDK6, CDKN1A, CDKN1B, CDKN1C, CDKN2A, CDKN2B, CDKN2C, CDKN2D, CEBPA, CEBPE, CHAD, CHEK1, CHEK2, CHUK, CIC, CLCF1, CNOT10, CNOT4, CNTFR, COG7, COL11A1, COL11A2, COL1A1, COL1A2, COL24A1, COL27A1, COL2A1, COL3A1, COL4A3, COL4A4, COL4A5, COL4A6, COL5A1, COL5A2, COL6A6, COMP, CREB1, CREB3L1, CREB3L3, CREB3L4, CREB5, CREBBP, CRLF2, CRY1, CRY2, CSF1R, CSF2, CSF3, CSF3R, CSNK1D, CSNK1E, CSNK2A1, CTNNB1, CUL1, CXCL8, CXXC4, CYLD, DAXX, DBP, DDB2, DDIT3, DDIT4, DDX50, DHX16, DKK1, DKK2, DKK4, DLL1, DLL3, DLL4, DNAJC14, DNMT1, DNMT3A, DRD1, DTX1, DTX3, DTX4, DUSP10, DUSP2, DUSP4, DUSP5, DUSP6, DUSP8, E2F1, E2F5, EDC3, EFNA1, EFNA2, EFNA3, EFNA5, EGF, EGFR, EIF2B4, EIF4EBP1, ENDOG, EP300, EPHA2, EPO, EPOR, ERBB2, ERCC2, ERCC3, ERCC6, ETS2, ETV1, ETV4, ETV7, EYA1, EZH2, FAAP24, FANCA, FANCB, FANCC, FANCE, FANCF, FANCG, FANCL, FAS, FASLG, FBXL3, FBXW7, FCF1, FEN1, FGF1, FGF10, FGF11, FGF12, FGF13, FGF14, FGF16, FGF17, FGF18, FGF19, FGF2, FGF20, FGF21, FGF22, FGF23, FGF3, FGF4, FGF5, FGF6, FGF7, FGF8, FGF9, FGFR1, FGFR2, FGFR3, FGFR4, FLNA, FLNC, FLT1, FLT3, FN1, FOS, FOSL1, FOXL2, FOXO4, FST, FUBP1, FUT8, FZD10, FZD2, FZD3, FZD7, FZD8, FZD9, GADD45A, GADD45B, GADD45G, GAS1, GATA1, GATA2, GATA3, GDF6, GHR, GLI1, GLI3, GNA11, GNAQ, GNAS, GNG12, GNG4, GNG7, GNGT1, GPATCH3, GPC4, GRB2, GRIA3, GRIN1, GRIN2A, GRIN2B, GSK3B, GTF2H3, GZMB, H2AX, H3-3A, H3-5, H3C10, H3C2, H3C8, HDAC1, HDAC10, HDAC11, HDAC2, HDAC3, HDAC4, HDAC5, HDAC6, HELLS, HES1, HES5, HGF, HHEX, HHIP, HKDC1, HLF, HMGA1, HMGA2, HNF1A, HOXA10, HOXA11, HOXA9, HPGD, HRAS, HSP90B1, HSPA1A, HSPA2, HSPA6, HSPB1, IBSP, ID1, ID2, ID4, IDH1, IDH2, IFNA1, IFNA17, IFNA2, IFNA7, IFNG, IGF1, IGF1R, IGFBP3, IKBKB, IKBKG, IL10, IL11, IL11RA, IL12A, IL12B, IL12RB2, IL13, IL13RA2, IL15, IL19, IL1A, IL1B, IL1R1, IL1R2, IL1RAP, IL20RA, IL20RB, IL22RA1, IL22RA2, IL23A, IL23R, IL24, IL2RA, IL2RB, IL3, IL3RA, IL5RA, IL6, IL6R, IL7, IL7R, INHBA, INHBB, IRAK2, IRAK3, IRS1, ITGA2, ITGA3, ITGA6, ITGA7, ITGA8, ITGA9, ITGB3, ITGB4, ITGB6, ITGB7, ITGB8, JAG1, JAG2, JAK1, JAK2, JAK3, JUN, KAT2B, KDM5C, KDM6A, KIT, KITLG, KLF4, KMT2C, KMT2D, KRAS, LAMA1, LAMA3, LAMA5, LAMB3, LAMB4, LAMC2, LAMC3, LAT, LEF1, LEFTY1, LEFTY2, LEP, LEPR, LFNG, LIF, LIFR, LIG4, LRP2, LTBP1, MACC1, MAD2L2, MAML2, MAP2K1, MAP2K2, MAP2K4, MAP2K6, MAP3K1, MAP3K12, MAP3K13, MAP3K14, MAP3K20, MAP3K5, MAP3K8, MAPK1, MAPK10, MAPK12, MAPK3, MAPK8, MAPK8IP1, MAPK8IP2, MAPK9, MAPT, MCM2, MCM4, MCM5, MCM7, MDC1, MDM2, MECOM, MED12, MEN1, MET, MFNG, MGMT, MLF1, MLH1, MLLT3, MMP3, MMP7, MMP9, MNAT1, MPL, MPO, MRM2, MRPS5, MSH2, MSH6, MTMR14, MTOR, MUTYH, MYB, MYC, MYCN, MYD88, NASP, NBN, NCOR1, NF1, NF2, NFATC1, NFE2L2, NFIL3, NFKB1, NFKBIA, NFKBIZ, NGF, NGFR, NKD1, NODAL, NOG, NOL7, NONO, NOS3, NOTCH1, NOTCH2, NOTCH3, NPAS2, NPM1, NPM2, NR1D1, NR1D2, NR1I3, NR4A1, NR4A3, NRAS, NSD1, NSD2, NSD3, NTF3, NTHL1, NTRK1, NTRK2, NUBP1, NUMBL, NUPR1, OSM, PAK3, PAK5, PAK6, PARP1, PAX3, PAX5, PAX8, PBRM1, PBX1, PBX3, PCK1, PCNA, PDGFA, PDGFB, PDGFC, PDGFD, PDGFRA, PDGFRB, PDHB, PER1, PER2, PER3, PGF, PHF6, PIAS1, PIK3CA, PIK3CB, PIK3CD, PIK3CG, PIK3R1, PIK3R2, PIK3R3, PIK3R4, PIK3R5, PIM1, PITX2, PKMYT1, PLA1A, PLA2G10, PLA2G2A, PLA2G3, PLA2G4A, PLA2G4C, PLA2G4E, PLA2G4F, PLA2G5, PLAT, PLAU, PLCB1, PLCB4, PLCE1, PLCG2, PLD1, PML, POLB, POLD1, POLD4, POLE2, POLR2D, POLR2H, POLR2J, PPARA, PPARG, PPARGC1A, PPP2CB, PPP2R1A, PPP2R2B, PPP2R2C, PPP3CA, PPP3CB, PPP3CC, PPP3R1, PPP3R2, PRDM1, PRKAA2, PRKACA, PRKACB, PRKACG, PRKAR1B, PRKAR2A, PRKAR2B, PRKCA, PRKCB, PRKCG, PRKDC, PRKX, PRL, PRLR, PRMT8, PROM1, PRPF38A, PTCH1, PTCRA, PTEN, PTPN11, PTPN5, PTPRR, PTTG2, RAC1, RAC2, RAC3, RACK1, RAD21, RAD50, RAD51, RAD52, RAF1, RASA4, RASAL1, RASGRF1, RASGRF2, RASGRP1, RASGRP2, RB1, RBM45, RBX1, RELA, RELN, RET, RFC3, RFC4, RHOA, RIN1, RNF43, RORA, RORB, RORC, RPA3, RPS27A, RPS6KA5, RPS6KA6, RRAS2, RUNX1, RUNX1T1, RXRG, SAP130, SETBP1, SETD2, SF3A3, SF3B1, SFN, SFRP1, SFRP2, SFRP4, SGK2, SHC1, SHC2, SHC3, SHC4, SIN3A, SIRT1, SIRT4, SIX1, SKP1, SKP2, SLC4A1AP, SMAD2, SMAD3, SMAD4, SMAD9, SMARCA4, SMARCB1, SMC1A, SMC1B, SMC3, SMO, SNCA, SOCS1, SOCS2, SOCS3, SOS1, SOS2, SOST, SOX17, SOX9, SP1, SPOP, SPP1, SPRY1, SPRY2, SPRY4, SRSF2, SSX1, STAG2, STAT1, STAT3, STAT4, STK11, STMN1, SUV39H2, SYK, TBL1XR1, TCF3, TCF7L1, TCL1B, TEF, TET2, TFDP1, TGFB1, TGFB2, TGFB3, TGFBR2, THBS1, THBS4, THEM4, TIAM1, TLK2, TLR2, TLR4, TLX1, TMPRSS2, TMUB2, TNC, TNF, TNFAIP3, TNFRSF10A, TNFRSF10B, TNFRSF10C, TNFRSF10D, TNFSF10, TNN, TNR, TP53, TPO, TRAF7, TRIM39, TSC1, TSHR, TSLP, TSPAN7, TTC31, TTK, TUBB6, U2AF1, UBB, UBE2T, USP39, UTY, VEGFA, VEGFC, VEGFD, VHL, VPS33B, WDR5, WEE1, WIF1, WNT10A, WNT10B, WNT11, WNT16, WNT2, WNT2B, WNT3, WNT4, WNT5A, WNT5B, WNT6, WNT7A, WNT7B, WT1, XPA, XRCC4, ZBTB16, ZBTB32, ZC3H14, ZIC2, ZKSCAN5, ZNF143, ZNF346, ZNF384
Column: mmc2.xlsx-Table_S1-Table_S1_List_of_genes_measured_by_NanoString_SPRINT_device

Paper: PMC12173083
